Paper: PMC7976711
Gene lists read by software from the paper's tables and supplementary files (Rummagene). Names were converted to human gene symbols, whatever the organism studied; row order is not kept.

Column: 40164_2021_217_MOESM1_ESM.docx-0-ABCB1
Caption: Five hundred and fourteen consecutive subjects with MDS from January 20**1**  Additional file 1: Table S1. Gene list of the 112-gene panel. Table S2. Frequency of autoimmune disorders identified in patients with MDS
Genes (13): BCL2, CDKN1A, CXCR4, EGFR, FAT1, IKZF1, MYH11, PHF6, RAB27A, SF3B1, SH2B3, TAL1, UNC13D

Column: 40164_2021_217_MOESM1_ESM.docx-0-ABL1
Genes (13): BCL6, CEBPA, CYLD, EP300, ETV6, FBXW7, IL7R, LYST, NF1, PIK3CA, RB1, SH2D1A, WAS

Column: 40164_2021_217_MOESM1_ESM.docx-0-ADAMTS13
Genes (13): BIRC3, DDX3X, EPHA7, FGFR3, ITK, MAF, MAFB, NOTCH1, NSD2, PRDM1, RELN, SMC1A, TET2

Column: 40164_2021_217_MOESM1_ESM.docx-0-AKT1
Genes (13): BRAF, DIS3, EZH2, FLT3, JAK1, MAPK1, MYC, NOTCH2, PRF1, RUNX1, SMC3, TNFAIP3, WT1

Column: 40164_2021_217_MOESM1_ESM.docx-0-ALAS2
Genes (12): CALR, CREBBP, DNM2, GATA2, JAK2, NPM1, PRMT5, SAMHD1, SRSF2, TENT5C, TP53, XIAP

Column: 40164_2021_217_MOESM1_ESM.docx-0-ARID1A
Genes (13): CBL, CRLF2, DNMT3A, FANCA, GATA3, JAK3, MPL, NRAS, PRPF40B, SETBP1, STX11, TRAF3, XPO1

Column: 40164_2021_217_MOESM1_ESM.docx-0-ASXL1
Genes (12): CCND1, CSF3R, ECT2L, FANCC, IDH1, KIT, PAX5, PTEN, SF1, STXBP2, U2AF1, ZMYM3

Column: 40164_2021_217_MOESM1_ESM.docx-0-ATM
Genes (13): CCND3, CUX1, EED, FANCG, IDH2, KRAS, MYD88, PDGFRB, PTPN11, SF3A1, SUZ12, U2AF2, ZRSR2
